Paper: PMC12090791
Gene lists read by software from the paper's tables and supplementary files (Rummagene). Names were converted to human gene symbols, whatever the organism studied; row order is not kept.

Column: msystems.00311-25-s0003.pdf-12-Sample_Feces
Genes (10): F12, F7, F3, ATP5PF, F9, F11, F10, F8, F2, F5

Column: msystems.00311-25-s0003.pdf-14-Sample_Feces
Genes (11): F5, ATP5PF, F10, F2, F9, F8, F12, F11, MAMLD1, F3, F7
